Paper: PMC4224628
Gene lists read by software from the paper's tables and supplementary files (Rummagene). Names were converted to human gene symbols, whatever the organism studied; row order is not kept.

Column: onc2014150x7.xls-S2-Mutations-Hugo_Symbol
Caption: Click here for additional data file
Genes (563): A1CF, ABCA6, ABCB5, ABCC6, ABCC9, ACBD5, ADAM23, ADAM32, ADGRL4, ADHFE1, ADIPOQ, ADNP, AEN, AGBL1, AHNAK2, AKAP1, AKAP8L, ALK, ALPK3, AMIGO2, ANK3, ANKHD1-EIF4EBP3, ANKRD12, ANKRD55, ANO2, ANPEP, ANXA1, ANXA11, AP1M2, APOC4, ARAP3, ARFGEF1, ARID1B, ARR3, ASH1L, ASIC3, ASRGL1, ASXL3, ATM, ATP10B, ATP13A4, ATP2A1, ATP2B1, ATP6V0A1, ATP6V1B1, B3GAT3, B4GALT4, BACE2, BCHE, BCOR, BGN, BHLHE41, BLTP1, BLTP3A, BMPR1B, BMS1, BRAF, BTNL2, C2CD2L, C2orf42, C3, C6, C9orf43, CA1, CABIN1, CABP4, CACNA1D, CACNG2, CALN1, CARD11, CARD18, CARS2, CASK, CASP5, CASR, CATSPER2, CCDC18, CCDC3, CCDC87, CCHCR1, CCNA1, CDC27, CDC42BPB, CDH6, CDNF, CES3, CFAP52, CFHR4, CHST5, CHTF18, CHTOP, CILP, CILP2, CIT, CLCN3, CLCN6, CLEC2D, CLEC6A, CMIP, CMTM2, CNBD1, CNTN3, COG5, COL27A1, COL6A3, COX4I2, CPA6, CPAMD8, CPNE2, CSDE1, CSMD3, CSTF2, CTNNBL1, CTTN, CUEDC1, CUL4B, CYP20A1, CYP3A4, CYP3A5, CYP4F11, DCHS1, DCP2, DCT, DDAH2, DDX11, DDX60L, DENND1A, DENND2A, DEUP1, DGKD, DICER1, DIRAS3, DMRT3, DOK2, DPRX, DPYD, DRC5, DSEL, DSG4, DYNC1H1, DYNC1I1, ECE2, EFCAB3, EGFR, EIF2AK4, EIF4G1, ELAPOR1, ENOX2, ENPP2, ENPP3, EPHA6, EPHX1, ERP27, ETFB, EVC2, EXD3, EXOC6B, FAAH, FAM120C, FAM135B, FAM47B, FANCM, FAT4, FCN1, FCRL3, FEZF1, FGD1, FGFRL1, FHOD3, FLG, FLII, FMO4, FMOD, FNDC4, FREM2, FRMPD1, FTH1, FZD9, G3BP2, GABRA6, GAD2, GANAB, GGA1, GPC4, GPR108, GRAMD1A, GRAMD1C, GRIN2A, GRK7, GSDMD, H2AC8, HCRTR2, HDAC4, HIPK1, HMGB1, HOXD1, HSD3B2, HSPA12A, HSPA6, HUWE1, IGSF10, IGSF22, IKZF5, IL32, ILDR1, IMPG1, INHA, IPO5, IQSEC1, IREB2, IRF9, IRS4, ITGB4, ITIH4, ITIH5, ITK, JAG1, JAK1, KANSL3, KBTBD7, KCND2, KCNV1, KDM3A, KDM4B, KIF13B, KIF21A, KIF26B, KLHL12, KLHL23, KLHL38, KLHL9, KMT2E, KMT5B, KRT14, KRT73, KTN1, LAMA4, LAMA5, LEO1, LEPR, LGR6, LILRA1, LILRB2, LINGO2, LMF1, LMO2, LPL, LRP1, LRRC18, LRRC8B, LRRIQ3, MAFB, MAGEA3, MAGEB6, MAGEE1, MAGI2, MAP2, MAP3K14, MAP3K8, MAP7, MAPK11, MAPK15, MARCHF10, MASP2, MCHR2, MED12, MED16, MED18, MEF2C, METTL3, MFN1, MIA2, MKI67, MKRN3, MMGT1, MOCS3, MPDZ, MTR, MUC16, MUC17, MUC5B, MYBPC2, MYH11, MYH3, MYH9, MYLK, MYO1D, MYO3A, MYOM1, MYOT, MYPN, NAA35, NALCN, NBEAL2, NBPF10, NBPF9, NCLN, NCOA2, NCOA4, NCOR1, NECAB3, NELFE, NEURL4, NFKBID, NFU1, NIBAN1, NID2, NINL, NKX2-2, NLRP14, NLRP7, NLRP8, NOTCH2, NRAS, NRK, NRP2, NRXN1, NTM, NUDT9, NUP210, NUP98, OFD1, OMP, OR13F1, OR2B3, OR2H1, OR2T27, OR4A15, OR4B1, OR4X1, OR51B2, OR52E8, OR56A3, OR5B17, OR5M1, OR6C1, OR8B2, OR8K1, OTOF, OXR1, PANK4, PAQR8, PARM1, PARP1, PCDH20, PCDHA10, PCDHA3, PCDHB12, PCDHGB6, PCNX3, PCNX4, PI4KA, PIK3C3, PIK3CG, PIK3R4, PKHD1L1, PLCL2, PLD2, PLEC, PLEKHA5, PLXNA2, PLXNA3, POLI, POLR3A, POU6F2, PPAN-P2RY11, PPFIA4, PPP1R14A, PRAMEF11, PRC1, PRDM15, PRODH2, PROSER3, PRPF40B, PRR12, PRR16, PRSS12, PRTG, PSG2, PSME4, PTPDC1, PTPRU, RAB3IP, RAD54L2, RAG1, RAI1, RALGAPA1, RASL12, RB1CC1, RBM12B, RC3H1, RDH12, RFT1, RGN, RGPD4, RGR, RIMS2, RIN2, RIPK3, RIPK4, RNF220, RNF6, ROBO4, RPAP2, RPL7A, RSPH3, RSPH4A, RTL5, RTP3, RUNX1T1, RXRB, SAMD15, SAP130, SBF1, SCAND3, SCAP, SCN10A, SCN4B, SCTR, SDK2, SEC16A, SEL1L2, SELP, SEMA3D, SEMA5B, SEMA6A, SERPINA1, SF3B2, SGCA, SHROOM3, SIGLEC12, SIK2, SIPA1L2, SLC17A2, SLC2A10, SLC2A12, SLC2A4, SLC39A6, SLC4A1, SLC4A11, SLC5A6, SLC6A15, SLC9A3, SLC9A7, SLITRK5, SLX4, SMAD6, SMG1, SMG7, SMOX, SNX29, SP4, SPACA3, SPAG5, SPATA31H1, SPATS2, SPEM2, SPG7, SPHKAP, SPRR3, SPTBN4, SRRM2, ST18, ST6GAL1, ST7L, STAC, STARD8, STAT1, STK32A, STS, SUCLG1, SUFU, SUGP2, SVEP1, SYBU, SYNCRIP, SYT7, TAF6, TAF6L, TANC1, TANC2, TBC1D16, TBP, TBR1, TDG, TEKT3, TENM4, TG, TGFBR2, TINAG, TLN2, TLR1, TM9SF2, TMED10, TMEM131L, TMEM245, TMEM38A, TMEM63C, TMPRSS4, TNFRSF21, TNN, TNR, TNRC18, TNRC6C, TOMM70, TOX3, TP53, TPBG, TPTE, TRAF3IP3, TRIM45, TRIM72, TRIML1, TRPM5, TRPS1, TSC22D1, TSNAXIP1, TSPAN1, TTC12, TTN, TUBGCP3, TUT4, TXNDC16, U2SURP, UBE2NL, UFC1, UFL1, UNC45B, UNC79, USH2A, VAMP1, VAMP7, VCX, VCX3B, VIT, WARS2, WDR13, WDR17, WDR88, WNK1, WWC1, XPNPEP2, XPO4, YIPF6, YTHDF1, ZBTB40, ZC3H7A, ZFHX4, ZFYVE28, ZKSCAN2, ZNF16, ZNF28, ZNF319, ZNF462, ZNF594, ZNF609, ZNF653, ZNF774, ZNF808, ZNF846, ZNF85, ZNF90, ZNHIT3

Column: onc2014150x7.xls-S2-Mutations-CGC_Translocation_Partner
Caption: Click here for additional data file
Genes (6): ALK, CBFB, KAT6A, RET, SYK, TRD
